Paper: PMC9899320
Gene lists read by software from the paper's tables and supplementary files (Rummagene). Names were converted to human gene symbols, whatever the organism studied; row order is not kept.

Column: v1.xml-Table_1-Formulations
Genes (10): ATP5PF, F10, F11, F12, F2, F3, F5, F7, F8, F9
